Paper: PMC8764413
Gene lists read by software from the paper's tables and supplementary files (Rummagene). Names were converted to human gene symbols, whatever the organism studied; row order is not kept.

Column: fcvm-08-778005.nxml--Unnamed_0
Caption: F2, RXRA, ACHE, and CA2 were the most important targets in our G-C-T-V network (**Table 2**)  Multiple centralities of targets in G-C-T-V network (MCC ≥ 30)PTGS2NCOA1SCN5AADRB2NCOA2PTGS1CHRM1CHRNA7F2RXRAACHECA2
Genes (12): PTGS2, ADRB2, CHRNA7, CA2, CHRM1, NCOA1, PTGS1, F2, NCOA2, ACHE, RXRA, SCN5A
